Paper: PMC8987306
Source: Rummagene, which extracts columns of genes from supplementary tables. Genes are given as human symbols even where the study used another organism, and not in the table's order.

Column: fcell-10-808212.nxml--Description
Caption: was strongly linked with the majority of immune marker sets of TILs in STAD (**Table 2**)  Correlation analysis between ITGAL and related genes and markers of immune cells in Tumor Immune Estimation Resource (TIMER2.0)CorCD8+ T cellCD8BT cell (general)CD3ECD2B cellCD79AMonocyteCD115 (CSF1R)TAMCD68IL10M1 MacrophageIRF5COX2(PTGS2)M2 MacrophageVSIG4MS4A4ANeutrophilsCD11b (ITGAM)CCR7Natural killer cellKIR2DL3KIR2DL4KIR3DL1KIR3DL2KIR3DL3KIR2DS4Dendritic cellHLA-DQB1HLA-DRAHLA-DPA1BDCA-1(CD1C)BDCA-4(NRP1)CD11c (ITGAX)Th1STAT4STAT1IFN-γ (IFNG)TNF-α (TNF)Th2STAT6STAT5AIL13TfhIL21Th17IL17ATregCCR8STAT5BTGFβ (TGFB1)T cell exhaustionPDL1(PDCD1LG2)CTLA4LAG3TIM-3 (HAVCR2)GZMB
Genes (33): CCR7, CCR8, CD2, CD3E, CD68, CD79A, CD8A, CD8B, CTLA4, GZMB, HLA-DPA1, HLA-DQB1, HLA-DRA, IL10, IL13, IL17A, IL21, IRF5, KIR2DL3, KIR2DL4, KIR2DS4, KIR3DL1, KIR3DL2, KIR3DL3, LAG3, MS4A4A, STAT1, STAT4, STAT5A, STAT5B, STAT6, STIM1, VSIG4
